Paper: PMC3903288
Gene lists read by software from the paper's tables and supplementary files (Rummagene). Names were converted to human gene symbols, whatever the organism studied; row order is not kept.

Column: mbo001141718st3.pdf-0-miR-M4_Targets
Caption: in both MDV-1-infected MSB1 cells and EBV-transformed lymphoblastoid cell lines (LCLs) (Fig. 6B) (see **Table S3**)  List of all PAR-CLIP-detected MDV-1 miR-M4 mRNA binding sites found in this study in MSB1 cells  Table S3, PDF file, 0.1 MB
Genes (49): ABCC5, ADAT1, ANP32E, AP3M1, ARFGAP2, CCND1, CKAP2, COMMD8, CSNK1A1, CSNK1G1, DENND6A, E2F3, EIF4A2, EXOSC3, FAM222B, FCHSD2, FGD3, FMR1, GID8, GOSR1, HARBI1, HNRNPH3, IMPA1, INCENP, INPP5F, JARID2, KCTD2, KCTD9, LATS2, LBR, LRIF1, MAP3K14, MFAP3, MRPL22, MYB, NAMPT, NDRG3, NR1D2, OGA, OSBPL2, PARD6G, PNRC2, POF1B, RAP2A, RORA, RPS6KA3, TMEM230, WEE1, XK

Column: mbo001141718st3.pdf-1-miR-M4_Targets
Genes (24): DESI2, NELFA, RAB5C, RHEB, RMND5A, RNASET2, RNF141, SEPTIN9, SHOC2, SLC16A9, SLC30A6, SNAP29, SNX12, SNX3, STK31, SUB1, TRIO, TRPC4AP, TSPAN3, TTC33, UBE3C, VGLL4, ZCCHC24, ZNF706

Column: mbo001141718st2.xlsx-Sheet1-Table_S2_List_of_chicken_genes_that_are_regulated_by_5_or_more_viral_miRNAs_in_MSB1_cells
Caption: genes that are targeted by multiple viral miRNAs might exert a similar effect. In **Table S2**  List of chicken genes that contain a 3′ UTR found to bind 5 or more viral miRNAs in MSB1 cells, as determined by PAR-CLIP analysis  Table S2, XLSX file, 0.1 MB
Genes (12): ABCC5, CD200R1, GID8, IL18, LCP1, LEPROT, NT5C2, PTPRC, REV3L, SDCBP, SZRD1, UBE3C
